Paper: PMC4919871
Source: Rummagene, which extracts columns of genes from supplementary tables. Genes are given as human symbols even where the study used another organism, and not in the table's order.

Column: 12864_2016_2854_MOESM3_ESM.xlsx-AllDetailsNES_SuppTable2-Classification_of_all_NES_motifs_considered_in_this_study
Genes (102): CDC7, HSH2D, MTOR, PTK2, NEDD4, ATF2, CPEB1, HDAC4, USP21, DR1, STK4, KEAP1, GAPDH, HTT, AHR, CFL1, NFKBIE, FOXO3, ATXN7, PKIA, PPP2R5A, FMR1, ACD, TOP2B, NFE2L2, SENP2, CDC14B, MALT1, RANBP1, HSPA8, ANXA2, DOK1, DEAF1, SECISBP2, FGF1, ITPKB, CDKN1B, DCAF8, WASL, HDAC5, MTF1, ADD1, CDKN1A, WBP11, DUSP16, SMAD4, TP53, NFKBIA, CFLAR, AKT1, TOP2A, PTHLH, MDM2, HIF1A, ESR1, SERTAD2, BIRC5, BOK, NMRAL1, TMOD1, IPMK, RIPK3, SMAD1, CCNB1, ELF3, ZNF655, KLF6, IRF3, BRCA2, BRCA1, CTNND1, ANP32B, WEE1, STAT1, APC, NFE2L1, NANOG, KDM8, FHL1, DOK7, TRIM27, PRKD2, PPP2CA, ANKRD11, KANK1, PATL1, CDC14A, MSH5, MIER1, TOB1, PHB1, SMARCB1, AICDA, PCNT, NPM1, TP73, LZTS2, CBY1, RELA, NFAT5, SIRT2, EIF3E

Column: 12864_2016_2854_MOESM2_ESM.xlsx-AllDetailsAllNLS_SuppTable2-Classification_of_all_NLS_motifs_considered_in_this_study
Genes (165): ELF3, MSH5, HDAC5, RIPK3, RPS25, RB1, FOXO3, NUCKS1, MYC, EIF3E, SPAST, IFI16, JUN, YBX1, BRCA1, MTF1, ATF3, CRY2, ATF2, ADARB2, TOP1, ARRB1, NFE2, PRKG1, IPMK, FHL1, NXF1, GRK5, KHDRBS1, HNRNPD, CFLAR, CTNNBL1, DCAF8, HNRNPM, NKX2-5, HNRNPA2B1, BRD4, FUS, CFL1, PABPN1, CCNT1, TOP2A, BRD2, DEAF1, KIF4A, TP53, DUSP16, SECISBP2, EGFR, EWSR1, PTMA, GABPB1, NPM1, SH2B1, TP73, USP22, NACC1, PTHLH, ILKAP, HNRNPA0, MYO1C, RELA, PLSCR4, HNRNPA3, BRCA2, THRB, RCC1, STK4, SENP2, POU3F1, DST, BRMS1, IGFBP2, XPA, PLSCR1, NR3C1, MAX, FGF3, LPIN1, CPSF6, CLK3, SOCS1, POU5F1, RBM39, SRY, VDR, ELAVL1, SRF, SOX14, BAG6, APLNR, DKC1, PDX1, BMAL1, ITPKB, DAG1, MCM3, PAK1, ANP32B, SOX9, DGKZ, ARNT, PTPN2, FGF1, CDKN1A, RCC1L, ZBTB35, SAMHD1, PARP1, CLIC4, GPR158, HEY1, KDM8, WBP11, PLK1, CUL4B, IL5, BLM, DYRK4, AR, EXO1, IRF2BP2, SIRT7, FGF2, KLF6, NFAT5, PCNT, HSPA8, HEXIM1, MIER1, AICDA, PDGFB, TFIP11, SMAD1, NANOG, DR1, ANKRD11, WASL, SMAD3, DBR1, TOB1, ADD1, GRK6, ECT2, BRD3, AHR, HDAC4, HNRNPA1, KANK1, RANBP3, CBY1, MYB, NOTCH1, RBM15B, PQBP1, PRKD2, RNMT, HNRNPF, INHBA, STAG2, TAF15, TMOD1, GRK4, NFKB1, TFEB
